Paper: PMC9144711
Gene lists read by software from the paper's tables and supplementary files (Rummagene). Names were converted to human gene symbols, whatever the organism studied; row order is not kept.

Column: pathogens-11-00558.nxml--Cytokines
Caption: correlated with NS1 Ag levels, whereas IL-22 levels correlated negatively with NS1 Ag levels (**Table 3**)  Correlations between acute-phase cytokine levels, platelet counts, and NS1 Ag levels in dengue patientsCorrelation with platelet countIL-2IL-6TNF-⍺VEGF-DCorrelation with NS1 Ag levelsIL-1⍺SCFCCL5IFN-⍺IL-22
Genes (12): CCL2, CCL5, EGF, FGF2, IL10, IL13, IL15, IL17A, IL5, IL7, KITLG, VEGFD

Column: pathogens-11-00558.nxml--Cytokine
Genes (6): CCL5, IL2, IL22, IL6, KITLG, VEGFD
